Source: Rummagene, which extracts columns of genes from supplementary tables. Genes are given as human symbols even where the study used another organism, and not in the table's order.

Genes (24): EEF1AKMT4, RGCC, RASL11A, PDE7B, DTL, SLC40A1, SMIM3, DEPP1, IL1R1, SPARCL1, RARB, ARSI, SEC14L2, ZNF367, ITGA10, ORC1, HAND2, MOB3B, CCL7, MC1R, PRRG4, FKBP5, PXYLP1, FOXO1
Column: 41598_2023_37732_MOESM1_ESM.pdf-0-ZBTB16
Caption: consisting of 150 upregulated and 237 downregulated genes, can be found in Supplementary Tables **S1**  Supplementary Information

Genes (24): KLF9, CEBPD, PTGER2, INTS8, ABTB3, LSM11, DCLRE1B, ELN, CDC7, NUP35, C18orf54, HSPA2, ABHD15, TMEM164, CHAF1A, KCNK6, TARDBP, PLEKHG3, PSD, DIXDC1, JADE1, HSD11B1, MMD, OTULINL
Column: 41598_2023_37732_MOESM1_ESM.pdf-0-RASL10B
Caption: consisting of 150 upregulated and 237 downregulated genes, can be found in Supplementary Tables **S1**  Supplementary Information

Genes (24): PPARA, RIPOR2, LPCAT1, NFKBIA, FAM53B, SAFB, EIF4E2, MXD4, HLX, SSH2, PER1, SLC29A1, FHOD1, PSD4, C2CD2, TBC1D4, SRRM3, DNAJB4, RAD9A, KLHL17, CCN4, SLC26A2, CNPY4, MACIR
Column: 41598_2023_37732_MOESM1_ESM.pdf-0-TXNIP
Caption: consisting of 150 upregulated and 237 downregulated genes, can be found in Supplementary Tables **S1**  Supplementary Information

Genes (22): ZCCHC24, ACVRL1, EIF4EBP2, SERPINE1, PPP2R5D, NUP50, TCTN2, HSPA12A, NFIA, MIS18BP1, RESF1, TCEAL1, TNFRSF1B, FRMD8, PCNA, EXTL3, SAP30L, ITSN1, MTMR4, EDEM3, GSTT1, CERK
Column: 41598_2023_37732_MOESM1_ESM.pdf-0-EEF2K
Caption: consisting of 150 upregulated and 237 downregulated genes, can be found in Supplementary Tables **S1**  Supplementary Information

Genes (24): POFUT4, USP28, ATOH8, POLG, GCNT1, SMTN, PRPS2, SSBP3, MIGA2, KANK2, GLUL, RAMP1, MESD, TNS2, NACC2, XYLT2, ADCY6, IP6K1, PRRG1, CBX6, GPR161, OSBPL5, ZHX3, DENND6A
Column: 41598_2023_37732_MOESM1_ESM.pdf-0-TNS3
Caption: consisting of 150 upregulated and 237 downregulated genes, can be found in Supplementary Tables **S1**  Supplementary Information

Genes (24): ADAMTS1, NUP205, CLIC6, PDPN, APPL2, GLT8D1, PDE4A, NNMT, PHLDB1, KIFBP, TAOK2, DNM1L, SLC2A10, MOGS, ST6GALNAC6, ARHGEF25, MAVS, ELK3, WDR6, ELF1, FZD1, SLC19A1, SLC27A4, ZBTB47
Column: 41598_2023_37732_MOESM1_ESM.pdf-0-ERAP2
Caption: consisting of 150 upregulated and 237 downregulated genes, can be found in Supplementary Tables **S1**  Supplementary Information

Genes (37): CNIH3, PPP1R15A, GOT1, MPP7, PSAT1, NIBAN1, SLC7A11, KCNA3, IFIT3, DDIT4L, STC2, TNFSF15, ZBED3, PCK2, NR1D2, ISLR2, GDF15, VLDLR, TMEM268, KRT34, ATF3, TUBE1, IFIT2, MXD1, INHBE, TNFAIP6, E2F7, SESN2, CARS1, ARL4C, CTH, LURAP1L, FGFBP3, RASSF2, GLI1, AFF3, DDIT3
Column: 41598_2023_37732_MOESM1_ESM.pdf-1-RAB33A
Caption: consisting of 150 upregulated and 237 downregulated genes, can be found in Supplementary Tables **S1**  Supplementary Information

Genes (36): GCLC, GPT2, PITX1, BBC3, SLC38A1, FBXO10, CBX4, IRF1, LARP6, SLC3A2, C17orf107, PLAU, KLF11, SLC6A9, ICAM1, ETV5, AFAP1L2, IFIT1, TMEM154, ASNS, CREB5, MTHFD2, TRIM16, HK2, SNTB1, PSPH, AVPI1, SEMA3D, SYNE1, LRRC49, ATP6V0D2, SCN9A, OSGIN1, BLTP3A, GSTO2, RCAN1
Column: 41598_2023_37732_MOESM1_ESM.pdf-1-MKNK2
Caption: consisting of 150 upregulated and 237 downregulated genes, can be found in Supplementary Tables **S1**  Supplementary Information

Genes (37): SEPHS2, ANKRD11, APOL6, ATP6V0A1, AP1AR, AARS1, YARS1, SMOX, ODC1, RGS3, GRPEL2, ARHGEF2, RMND1, DUS4L, RALA, SPACA9, SLC30A1, ATF5, VDR, KLF5, EPB41, SUPV3L1, NCOA7, CPEB2, ALPK2, MIA2, WARS1, IFRD1, ADAMTS6, USP54, RNF41, GAS2L3, RHBDD1, FGF2, TES, TSPYL4, ODAD2
Column: 41598_2023_37732_MOESM1_ESM.pdf-1-TRMT11
Caption: consisting of 150 upregulated and 237 downregulated genes, can be found in Supplementary Tables **S1**  Supplementary Information

Genes (38): MMP16, IVNS1ABP, SLC7A1, DDX19B, LIPA, PIM3, EPRS1, SH2D4A, TULP4, ZNF697, HAX1, NOTCH1, TCEA1, HIVEP1, DYRK3, TNFRSF19, STK40, SH3KBP1, ZNF23, TACC2, ZCCHC8, ZNF365, NUDT6, TMEM267, ALKBH3, ZXDB, ZBTB21, TIMM44, DUSP12, MSC, LONP1, SLC35F6, AKIRIN2, WDFY2, SERINC5, NT5C3A, HSPA13, ETS1
Column: 41598_2023_37732_MOESM1_ESM.pdf-1-MAFF
Caption: consisting of 150 upregulated and 237 downregulated genes, can be found in Supplementary Tables **S1**  Supplementary Information

Genes (37): FAS, BACH1, ZNF462, XPOT, USP32, ITSN2, IFNGR1, NALF1, PRAG1, CEP57, BTF3L4, SHMT2, PIP4P2, KDM6B, TP53, TENT5C, AFAP1, NFE2L2, INSIG1, COA5, DDR2, ABL2, PHGDH, RND3, ACVR1, DCUN1D4, ECD, HECW2, WDR74, FLRT2, TRIM59, AP4E1, TRIB1, TBC1D19, BABAM2, INO80, AGPAT4
Column: 41598_2023_37732_MOESM1_ESM.pdf-1-BCAT1
Caption: consisting of 150 upregulated and 237 downregulated genes, can be found in Supplementary Tables **S1**  Supplementary Information

Genes (36): CHD4, ARMC9, NARS1, NR3C1, FEM1C, TAOK3, UHRF2, IFIT5, ZCCHC14, FBXO11, DLC1, UTP25, FOXP1, SPG11, MTHFD1L, CAMSAP2, KIRREL1, BTBD10, COX20, CREB1, JMJD1C, ZFAND3, ASAP2, NUB1, VPS37A, NDFIP2, ACSL3, AFF4, PANK2, CYLD, PPP1R15B, SMAD2, OSMR, BCLAF1, KDM5C, SLC16A7
Column: 41598_2023_37732_MOESM1_ESM.pdf-1-ZNF770
Caption: consisting of 150 upregulated and 237 downregulated genes, can be found in Supplementary Tables **S1**  Supplementary Information

Paper: PMC10359315
